Source: Rummagene, which extracts columns of genes from supplementary tables. Genes are given as human symbols even where the study used another organism, and not in the table's order.

Genes (7): TRPC3, TRPV4, TRPC1, TRPV1, TRPM7, TRPM2, TRPV6
Column: ijo-63-05-05573.nxml--TRP_channels
Caption: of TRP channels in the development and therapeutic intervention of OC. Fig. 1 and **Table I**  TRP channels in ovarian cancerTRPC1TRPC3TRPV1TRPV4TRPV6TRPM2TRPM7

Paper: PMC10552713
